Paper: PMC3519577
Source: Rummagene, which extracts columns of genes from supplementary tables. Genes are given as human symbols even where the study used another organism, and not in the table's order.

Column: pone.0051302.s002.doc-0-Gene_Sequence
Caption: PCR amplicons cover approximately five CpG sites, including the site analyzed on the array (**Table S1**)  Primer sequences.(DOC)  Click here for additional data file
Genes (5): SLC30A8, MCF2, HNF4A, FAP, PPARGC1A
